Paper: PMC3112449
Source: Rummagene, which extracts columns of genes from supplementary tables. Genes are given as human symbols even where the study used another organism, and not in the table's order.

Column: 1475-2875-10-109.nxml--Gene_Symbol
Caption: up-regulated in microarray are up-regulated in real time PCR too and vice versa (Table **4**)  List of genes with their description and expression results by Q-PCR and microarray following treatment with AQ and SP in murine liverADRA1BCYP1A2CYP2E1SC4MOLH2DMRACMCM4VKORCSC5DADH1GADD45UGT2B1MCM5GCGR
Genes (11): GADD45A GCGR ADRA1B MSMO1 SC5D CYP1A2 CYP2E1 MCM4 ADH1A MCM5 AKT1
